Source: Rummagene, which extracts columns of genes from supplementary tables. Genes are given as human symbols even where the study used another organism, and not in the table's order.

Genes (9): ACTB, AXIN2, BMP4, CCND1, CDX2, DKK1, MYC, SOX9, WNT3A
Column: main.nxml--Official_Symbol
Caption: for AXIN2, Cyclin D1, Dkk1, C-myc, Wnt3a, CDX2, BMP4, and SOX9 are listed in **Table 1**  Sequence of Primers Used for RT-PCR AnalysisACTBCCND1AXIN2DKK1MYCWNT3ACDX2SOX9BMP4

Paper: PMC4547437
